Paper: PMC4390234
Source: Rummagene, which extracts columns of genes from supplementary tables. Genes are given as human symbols even where the study used another organism, and not in the table's order.

Column: pone.0122384.s003.docx-7-Unnamed_1
Caption: The samples were indexed as in tables presented in the **S1 File**  Content of S1 File: Table A. Yield of DNA isolation at the studied archaeological sites. Table B. Dating of the studied samples. Table C. mtDNA haplotypes and LCT-13910 alleles in people involved in processing of the studied skeletal material. Table D. mtDNA haplotype and the LCT-13910 allele in individuals from the Neolithic. GAC—Globular Amphora culture, LC—Lengyel culture. Table E. mtDNA haplotype and the LCT-13910 allele in Hallstatt people from Gzin, Pędzewo and Grodno. Table F. mtDNA haplotype and the LCT-13910 allele in people from Linowo. Table G. mtDNA haplotype and LCT-13910 allele in people from Rogowo. Table H. mtDNA haplotype and the LCT-13910 allele in people from Gruczno. Table I. mtDNA haplotype and the LCT-13910 allele in people from SBK-4. Table J. mtDNA haplotype and the LCT-13910 allele in people from Cedynia. Table K. mtDNA haplotype and the LCT-13910 allele in people from Śródka. Table L. Key dates considered during calculations of time of the T allele introduction and beginning of lactase persistence selection in the region of Kuyavia and the Chełmno land, Poland.(DOCX)  Click here for additional data file
Genes (9): KRT32, KRT74, KRT76, KRT75, KRT15, KRT78, KRT25, KRT31, KRT77
